Source: Rummagene, which extracts columns of genes from supplementary tables. Genes are given as human symbols even where the study used another organism, and not in the table's order.

Genes (355): RAB11FIP1, CCNB2, NQO1, MEFV, DIAPH3, MMS22L, MCTP2, CD79B, MCM5, SPC24, TIMP1, THSD4, ORC1, CD8A, H1-1, SPP1, VDR, RANGAP1, TSPAN33, IL2RG, NUF2, RAD54B, PPFIA3, IL18RAP, POLE, MYH3, BUB1B, SERPINB2, IL22RA2, DLGAP5, CAV2, H2AC8, SLC20A1, EGR1, PARPBP, TMEM88, CDC7, PILRA, FFAR2, RAD54L, ECT2, GJB4, IL33R, SLCO5A1, KIF5C, CKAP2L, KCNQ5, FOS, ZFP36, PRDM1, FANCB, CROCC2, STBD1, IKZF3, TK1, AURKA, CAV1, NDC80, H1-5, SFN, ZBTB40, CHAF1A, PKMYT1, NDST3, RGS17, CENPA, CXCL2, MS4A1, ERCC6L, PLA2G4F, CHST1, PIDD1, ANKLE1, NFKBID, SPDL1, PRG4, ARHGEF39, FOSL1, CCN1, LIPG, EVA1A, TAGAP, CDC20, KIT, ACAN, CKAP2, KIF14, PNMA2, IER2, HRH1, BRIP1, TNIP3, MNS1, INKA2, ITGAL, SAPCD2, DUSP5, LRR1, ENPP1, NCAPG2, VGF, TNFAIP3, TMEM132C, FCMR, PLA2G2D, PIM1, LOXL4, COL2A1, ANLN, NR1I4, INCENP, TROAP, IL1RN, LEPR, NEK2, NDC1, CCNA2, CDCA8, PLXNC1, TUBA8, PKP1, SFTPA1, SLC35G2, SEMA4F, IRF4, LTB, HSPA1A, HELLS, CSRNP1, SCD, SLC5A5, NRIP3, TTK, CXCL14, TNFRSF11B, CXCR6, CASP14, GREM1, CENPF, SLCO2A1, NGF, SMC2, HMMR, KIF11, CD79A, KLF8, SHCBP1, CEP55, CCR1, LGR6, DEPDC1, GADD45G, RGS16, LRP8, CXCR4, AUNIP, BUB1, TICRR, TREML4, FOSB, SPAG5, E2F8, KIF4A, FOXM1, SKA3, GEN1, SACK1D, CNN1, KNTC1, MYBL2, IL6, POLQ, CDC6, CXADR, SHANK2, PPBP, XRCC2, STYK1, NCAPG, DDIAS, CX3CR1, COCH, MELK, CFAP69, E2F7, TACC3, GRK3, NCAPH, CHN1, NOTUM, ESPL1, SPNS3, PIF1, GJB3, HASPIN, SNX20, BMP7, KNSTRN, JUNB, PLK1, GTSE1, CHEK1, TNFSF9, KIF2C, CCRL2, LIG1, H1-4, EXO1, SLC6A17, OLR1, CXCL1, UBE2C, BAALC, PBK, KIF15, NOD2, KIF20B, NAV2, DNPH1, KCNA3, SKA1, KLRD1, CHTF18, ASPM, SEMA3E, JAKMIP2, HIRIP3, CIT, GPR18, BCAT1, ALG8, TTC9, MARCHF1, DLK2, PCP4L1, SLIT1, UHRF1, ATF3, ST8SIA1, OIP5, BIRC5, CDCA5, CRCT1, TMEM132E, OSM, DCSTAMP, SCIMP, PRR11, ST8SIA6, CNGB1, FGR, ARTN, PCOLCE2, CDSN, NFKBIZ, ASIC3, SOSTDC1, FMN2, KIF22, DUSP1, IQGAP3, ARHGAP11A, MTFR2, ARL5C, SULT4A1, PLAUR, DNA2, CRLF1, CD44, PRKG2, SYK, DYNAP, XKR5, STEAP1, POP1, TPX2, EHF, AREG, STIL, SGO1, DBF4, CDCA2, RRM2, KIF20A, CXCL5, HHIP, IER3, HSPA1B, MKI67, CCNF, CACNG8, KNL1, INHBA, CDC45, SERPINE1, BARD1, ASF1B, FIGNL1, FANCD2, CHD7, CDC25C, GDNF, PCDH11X, ZWILCH, LAMA1, PRC1, RACGAP1, POU2AF1, ICOSLG, TRIM36, WNT2, SOX7, LTBP1, TNFRSF13C, LAMC3, LY6D, CTLA4, INHBB, PIMREG, CENPE, HAS2, MYBL1, CDCA3, TRIM7, PTAFR, ADGRG5, COLEC10, SATB2, EME1, KIF23, GJB5, AURKB, ACTC1, CD7, DUSP9, SLC4A8, AVIL, RAD51, GIMAP1, SBSN, DEPDC1B, TNF, CTRC, CENPI, CD244, LRRC8E, PTGS2, WDHD1, CCR6, PHLDA1, MCM10, KIF18B, PARVG, PTPRN, CCNB1
Column: ART-75-2148-s005.xlsx-Venn_Diagram_Lists-Unnamed_90

Genes (44): ATP1B2, ALPL, RAMP2, APOC1, CEBPA, PPARGC1A, HP, SNCAIP, RERG, CDH13, EFCAB7, COL28A1, KLHL29, SNTG2, MYH8, CHST8, PPP1R3C, LHX8, EPAS1, CLEC14A, SFRP1, VEGFD, TRPM3, NPNT, DLK1, EDN1, EMB, PPARG, SMPD3, GAS1, PDE11A, HOXD8, AGTR2, OSR2, PTGDR, ACTN3, MGST1, CFB, ZFP14, FZD4, AVPR1A, DRAXIN, NRTN, MYH1
Column: ART-75-2148-s005.xlsx-Venn_Diagram_Lists-Unnamed_94

Genes (119): LGI4, SCG2, COL26A1, LPL, PTGER3, SLC35F1, ELN, HMGCS2, KCNE4, SLFN5, CLU, MATN4, SLC47A1, PTGDS, IBSP, IGFBP3, TMEM178A, LVRN, IGFALS, RTN2, HOXA2, C3, CHODL, EDNRB, CALN1, APOE, COMP, SELENBP1, SFRP2, LBP, NRGN, NREP, ENPEP, SELENOP, FAM43A, TSPAN8, RALYL, PODXL2, ADAMTS15, TMEM44, ADH1A, BEND5, SUSD2, COL14A1, AMIGO2, CLDN1, TEK, RAMP1, PRLR, DPYD, WNT16, CHRDL1, TMEM86A, BDH2, GASK1A, LGI2, HLF, SYNM, GPX3, TRIL, PENK, TMEM252, ART3, ANGPTL4, KCNT1, DCHS2, LDB2, CTNNA2, SCARA5, LRRN3, GRIK1, RSPO2, BGLAP, MEOX2, RBPJL, RAPSN, NRXN1, EMID1, CLEC3B, EGFL6, OTOR, ARHGAP20, ADHFE1, DPT, ABCC9, FAM167A, FXYD1, ENTPD2, SLC7A2, PI15, GALNT9, PROKR1, VSTM2A, ACE, SERPING1, BMF, RARRES2, G0S2, ROBO2, PLVAP, HOXD9, STEAP4, LRRN4CL, SHISA3, PCDHB9, TSPAN32, TSPAN7, DEPTOR, AGT, ENTPD3, C4B, ANGPTL1, PTN, C1QTNF7, RSPO3, SFRP4, MAOB, NTRK2, PDZRN4
Column: ART-75-2148-s005.xlsx-Venn_Diagram_Lists-Unnamed_96

Genes (353): IL18, NEGR1, VSTM4, ABI3BP, TINAG, SLC9A9, EPYC, NECAB2, PRTN3, MLANA, RGSL1, LMTK1, OGN, ADAMTS8, ASPA, PODN, CLSTN2, DIPK1C, HEBP1, LIMCH1, HEYL, NELL1, CPZ, KLHL24, IGF1, PVALB, PAQR6, PCDHB11, CREB3L3, SERPIND1, NAGLU, ADAMTS17, ITGBL1, HOGA1, FBLN7, CLXN, TAFA5, TMEM42, PRRG3, GPR146, LHFPL1, POSTN, GBP6, NTNG1, MYO5C, NALCN, PLD5, GPM6B, GAS6, DIO2, RASGRF1, TMEM202, UNC93A, SLITRK1, ASPN, ALDOC, IZUMO4, GLT8D2, BCKDHA, GSTT2, COL9A3, ARSG, CARMIL3, ALOXE3, TIMP4, AKNAD1, ANGPT2, TNMD, MANSC1, C8G, ALDH3A1, SLC39A12, TLCD4, TCP11L2, EXOC3L4, CYB5R2, FREM1, FKBP7, SIGLEC1, CD38, PRKN, PTPRR, DMP1, SYT9, NCAM2, WFDC1, TULP1, TCN2, HSD11B1, CYBRD1, FBXO40, MIA, ECSCR, CMBL, WFDC2, P2RY13, COXFA4L2, SCUBE2, CACNB4, HDAC11, SPTBN5, YPEL1, PDGFD, CAPN3, PCBD1, BACE2, SORBS2, CLEC4D, P2RX6, MNMIP1, COX4I2, VKORC1, CRISPLD1, SMOC2, MS4A7, ACCS, MAMDC2, EPHB1, TLR8, ITIH5, BFSP1, ECM2, DBP, ANGPT1, RNF112, SMPDL3A, AGTR1, CD84, CCL8, SOHLH2, EFNB3, DMPK, RAB27A, PDGFRL, PLXDC1, TLR7, HR, OIT3, ALDH1A1, MACROD1, SLC36A2, ISLR, C1QA, FLYWCH2, SEMA3B, FUCA2, PRSS35, EPM2A, GARIN5A, APBA2, B2M, APOD, COLQ, ANKRD35, KRT222, TENM4, C1QTNF2, FXYD6, GALR2, ADRA2C, PDK1, CPQ, PYROXD2, TREM2, SPEF2, CNTFR, FAP, SMPDL3B, XPNPEP2, LUM, CILP, CXCL12, MEGF10, KCNQ4, GFRA2, REPS2, APPL2, HSPB2, HVCN1, CYS1, FMO4, CYGB, EDAR, TAFA2, ARHGEF37, MDK, GFRA1, BMP15, FMO1, LRRTM1, NCALD, RAD51AP2, SSC5D, HFE, PINK1, ACOT1, GABRA1, VSNL1, CAMK1G, CARD14, CDKN1C, C2, FCGRT, NOX4, ATP8A1, CD68, CDH4, SLC5A7, MRC1, RXRG, MTUS1, ENPP5, CMYA5, F13A1, EPHX2, CNPY2, NETO2, SLC1A3, NR3C2, C1QB, SPACA1, KCNJ8, GPHA2, SH3BGR, PTPRB, STAB1, SLC16A14, ZFR2, LGR5, HTRA3, CDH19, CD180, CARTPT, RNASEL, C1QC, CYB561, IGFBP4, AGMO, MFAP4, GDF10, SYNGR1, FGF1, MME, PTPN20, CD93, LRRC4, HPGDS, MMP27, CDK15, CPXM2, PDE9A, SLPI, KY, YPEL3, ADD2, CST3, CP, FGF14, POU6F1, STAB2, IL17D, PNCK, ACP3, TMIGD3, ADAMTS16, CBLN2, ATP12A, IP6K3, SCML4, GSTO2, CDH26, PF4, HCFC1R1, CD200, WSCD2, ACKR4, CNTN3, CPXM1, ACP5, AOAH, PLPPR3, C1QTNF3, KCP, POPDC3, DNAH1, GSTT1, PAMR1, NPL, MAL2, GXYLT2, DCN, COL9A2, CILP2, SEMA3D, FMO5, PTX4, COL15A1, SLC67A1, KCNB1, CTSF, HK3, KCNE5, CRABP1, PGM5, P2RY12, NPTX1, KLF14, TRIM63, ATP6V0D2, FABP3, ALDH1A2, PLB1, SUGCT, MFAP2, FNDC5, ARFGEF3, ADAMTS2, ENHO, CLEC11A, ADGRE1, OPLAH, COL13A1, LY6H, CHRM2, MYLK, CAPN6, C2CD4A, EVPL, CALML4, ADRA1A, SLC16A4, TCEA3, ISLR2, THSD7B, MPST, CPB1, CFH, TLL1, HTRA1, OLFML1, PLA2G5, DOK2, CD34, UCMA, CCDC17, RFLNB, ARL11, MMP9, KCNS1, FHIT, PLTP, B3GAT1, TSACC
Column: ART-75-2148-s005.xlsx-Venn_Diagram_Lists-Unnamed_98

Genes (329): KNL1, AURKA, TNFSF9, TRIM7, KIF20B, IL6, SLC4A8, LRRC8E, NAV2, UHRF1, NEK2, PRDM1, CFAP69, CXCL14, ARL5C, KIF4A, BARD1, CACNG8, CENPI, KNTC1, PTPRN, KIF23, NDST3, EVA1A, MMS22L, SMC2, SHCBP1, BCAT1, CENPA, POLE, JAKMIP2, KNSTRN, EME1, CHD7, CD244, INKA2, KIF15, KCNQ5, JUNB, IL33R, CX3CR1, LAMA1, ASIC3, FCMR, FIGNL1, ARHGEF39, HELLS, ANKLE1, CDC7, SLC35G2, SPDL1, AVIL, TPX2, TRIM36, TICRR, GEN1, CDC20, SPP1, SLCO5A1, CEP55, MARCHF1, GTSE1, DUSP9, GPR18, CNGB1, LTBP1, GJB5, CSRNP1, SKA1, LY6D, IL18RAP, PRKG2, TREML4, STIL, SKA3, TMEM132C, RAD54L, CKAP2, LIPG, PRG4, CDCA2, CASP14, RAD54B, BUB1B, FOSL1, CNN1, ICOSLG, MS4A1, PLA2G2D, CENPF, MYBL2, HRH1, SLC5A5, EXO1, TNF, PARVG, MYBL1, FMN2, KIF11, SHANK2, SGO1, CDSN, RANGAP1, TNFRSF13C, LOXL4, TTK, PIM1, HHIP, NR1I4, SBSN, E2F7, CCRL2, CXADR, CTLA4, KIT, TNFAIP3, BUB1, PRC1, KLRD1, OLR1, EGR1, THSD4, CDCA3, COLEC10, RACGAP1, INHBB, CHN1, NFKBIZ, AURKB, CTRC, ALG8, COL2A1, KIF20A, HSPA1B, CXCL5, CAV1, PIMREG, LIG1, KIF5C, CXCL2, MCM5, SPNS3, BIRC5, DUSP5, FOXM1, PKMYT1, SPC24, SPAG5, CHST1, SLC6A17, CD79B, FFAR2, DUSP1, E2F8, BRIP1, DIAPH3, CRLF1, SYK, DNA2, CCNB2, UBE2C, HASPIN, H1-4, DLGAP5, PNMA2, IL2RG, ST8SIA1, MYH3, DDIAS, TNIP3, POLQ, CCNB1, KIF2C, RGS16, PPFIA3, XKR5, TK1, ADGRG5, EHF, FOS, GREM1, POU2AF1, PBK, GADD45G, NFKBID, CHAF1A, BMP7, PHLDA1, ANLN, CCNA2, ZWILCH, ORC1, LRR1, IKZF3, TTC9, CCNF, PARPBP, GIMAP1, KLF8, H2AC8, CDC6, FANCD2, PIDD1, H1-5, CDC45, CHEK1, NUF2, HAS2, INCENP, DLK2, HMMR, PRR11, OIP5, TSPAN33, CAV2, RAB11FIP1, KIF14, CD8A, SAPCD2, OSM, SACK1D, HIRIP3, TMEM88, CCN1, CROCC2, VGF, CCR6, TROAP, TACC3, KCNA3, ACTC1, TMEM132E, HSPA1A, CD44, ASPM, CDC25C, NOD2, SFTPA1, IQGAP3, IL1RN, NDC80, PTAFR, MCM10, NQO1, KIF18B, ATF3, ZBTB40, POP1, ARTN, STBD1, FOSB, CXCR4, AUNIP, ERCC6L, SULT4A1, IL22RA2, TAGAP, PCDH11X, LRP8, IER3, PLAUR, GRK3, PLK1, NDC1, IER2, CDCA8, LTB, NCAPG2, NCAPG, SCD, CCR1, IRF4, NCAPH, DNPH1, SOX7, ESPL1, CIT, FANCB, ST8SIA6, CENPE, CXCL1, XRCC2, SLIT1, MNS1, ACAN, DCSTAMP, ARHGAP11A, STYK1, H1-1, GDNF, VDR, ITGAL, CDCA5, SNX20, PILRA, DEPDC1B, MTFR2, SEMA3E, PCOLCE2, CHTF18, TIMP1, STEAP1, AREG, MELK, CD79A, ZFP36, FGR, TUBA8, SLCO2A1, PIF1, ASF1B, BAALC, SATB2, DBF4, PLA2G4F, KIF22, MCTP2, DEPDC1, RAD51, MEFV, RRM2, MKI67, PLXNC1, CKAP2L, SOSTDC1, WDHD1, CD7, ECT2, SCIMP
Column: ART-75-2148-s005.xlsx-Venn_Diagram_Lists-Unnamed_100

Genes (26): PPBP, NRIP3, LGR6, SFN, PKP1, WNT2, CXCR6, TNFRSF11B, LEPR, LAMC3, INHBA, NOTUM, PTGS2, SERPINE1, PCP4L1, DYNAP, COCH, SEMA4F, NGF, GJB4, ENPP1, CRCT1, SERPINB2, SLC20A1, GJB3, RGS17
Column: ART-75-2148-s005.xlsx-Venn_Diagram_Lists-Unnamed_102

Genes (50): PKP2, AHRR, ARHGAP36, SLC6A15, ZDHHC2, ITGB6, PCDH20, GPRC5A, ANKRD1, HMGA1, NIPAL4, KCNF1, CMKLR2, SLCO4A1, CDH6, RAP1GAP2, HBEGF, OLFM2, LRRC8D, SCN3A, ABLIM3, HMGA2, EREG, CD207, NOG, CHRNA1, LRATD1, ELOVL7, FIBCD1, ANXA8, RTN4RL1, RBFOX1, SEMA7A, TINAGL1, NES, GREM2, FAM181B, LINGO2, LRRC4C, KLRG2, FGD3, ANO1, MFAP3L, C5AR1, ALDH1A3, RIPK2, NIPAL1, TSPAN2, MCF2L, RASGRP3
Column: ART-75-2148-s005.xlsx-Venn_Diagram_Lists-Unnamed_104

Genes (470): NR3C2, KCNQ4, PCDHB9, PCBD1, HK3, PI15, CLXN, HTRA3, LRRC4, F13A1, HCFC1R1, TINAG, FXYD1, TMIGD3, ENPEP, ALDOC, LMTK1, HFE, C1QTNF7, SMPDL3A, CD38, NREP, YPEL1, AOAH, RAMP1, MMP9, KCNS1, RTN2, CFH, SFRP2, MAMDC2, TSPAN8, BACE2, DCN, NOX4, ATP8A1, TSPAN7, DMPK, AMIGO2, B2M, POU6F1, CD93, RNASEL, PVALB, SERPING1, ANGPT1, CHRDL1, C2, EPM2A, FAP, MME, ARL11, MLANA, VSTM4, FHIT, ECSCR, NPL, VSNL1, OGN, FBLN7, TRIL, PTPN20, CLU, MYO5C, IZUMO4, KLHL24, TAFA2, SERPIND1, EFNB3, MMP27, CYBRD1, SLC16A14, NRXN1, FGF14, MEOX2, ATP6V0D2, CTSF, KCNT1, MFAP4, IP6K3, ACKR4, KLF14, LGI4, RASGRF1, HOXA2, CLDN1, CPXM1, EPYC, FAM167A, PLTP, NECAB2, TIMP4, ARSG, CLEC3B, ENTPD3, CYB561, OPLAH, C4B, TMEM178A, PNCK, GARIN5A, PLD5, C3, HVCN1, MAL2, SEMA3B, SLC5A7, COL9A2, DBP, ADD2, THSD7B, CLEC4D, CCL8, FBXO40, DEPTOR, CALML4, PODN, FABP3, COMP, PF4, ENHO, CDKN1C, ADAMTS8, MAOB, CD34, FCGRT, SLITRK1, TAFA5, ALDH1A1, G0S2, COXFA4L2, RAD51AP2, DPT, ELN, ALDH3A1, ITIH5, SORBS2, DCHS2, IL17D, BMF, NELL1, ABCC9, NCAM2, LHFPL1, SCARA5, BMP15, HDAC11, DMP1, SLC39A12, CAPN6, ISLR, CREB3L3, CPB1, ACCS, PROKR1, FREM1, ACP5, LY6H, LIMCH1, LGR5, EPHX2, LPL, C1QB, CLEC11A, FAM43A, ZFR2, SOHLH2, IGFBP3, POSTN, PAQR6, COL26A1, SLC1A3, PRRG3, NALCN, OTOR, C2CD4A, GSTT1, CILP2, EDAR, PGM5, GLT8D2, KCNJ8, ASPA, OIT3, GABRA1, LBP, PDZRN4, PTPRR, RFLNB, TENM4, CP, FMO5, COLQ, SSC5D, RSPO3, LRRTM1, AKNAD1, KCP, MACROD1, TCP11L2, SLC47A1, TSACC, GAS6, TCEA3, BDH2, NTNG1, IBSP, NEGR1, RNF112, GPR146, TREM2, C1QTNF3, TULP1, SYNM, ADAMTS17, PCDHB11, TLR8, APPL2, CD200, SLC9A9, ALDH1A2, LVRN, ADRA2C, ALOXE3, UCMA, HOGA1, EVPL, SCML4, SEMA3D, REPS2, LRRN3, SELENBP1, ABI3BP, ANGPTL4, HTRA1, TCN2, P2RY13, WFDC2, KCNB1, CD180, CHRM2, XPNPEP2, CPXM2, PYROXD2, EGFL6, SUSD2, ANGPT2, C1QA, TRIM63, ACE, CPQ, MS4A7, AGMO, CAPN3, ATP12A, ENPP5, SPTBN5, GBP6, C1QC, SYT9, TMEM42, CST3, PRLR, CPZ, P2RY12, IGF1, ARHGEF37, STAB1, EXOC3L4, CNPY2, GSTO2, COL9A3, ISLR2, MANSC1, MPST, CTNNA2, ADHFE1, PRKN, IL18, SFRP4, BCKDHA, PTGDS, RXRG, APOE, FNDC5, VSTM2A, CMBL, CDH4, GPHA2, WSCD2, ASPN, PDGFD, FMO4, SCG2, IGFBP4, LDB2, GSTT2, PENK, PINK1, FLYWCH2, NRGN, HR, RALYL, CNTFR, LGI2, SLFN5, PDK1, SMOC2, SPACA1, SLC67A1, PLB1, WNT16, PTN, MIA, PTX4, TMEM202, FKBP7, DOK2, CHODL, PTPRB, RSPO2, CRABP1, MATN4, MTUS1, PLA2G5, ANGPTL1, GXYLT2, SCUBE2, PAMR1, POPDC3, MNMIP1, HEBP1, PLXDC1, KCNE4, CILP, ADAMTS15, CYB5R2, ARHGAP20, CARD14, ACP3, EPHB1, TEK, NAGLU, TLR7, CBLN2, BGLAP, NTRK2, ADRA1A, RGSL1, CARMIL3, HEYL, ADH1A, C8G, HLF, SUGCT, ENTPD2, TMEM86A, PRTN3, KY, STAB2, EMID1, PLVAP, OLFML1, ECM2, C1QTNF2, LUM, B3GAT1, DIPK1C, CDH19, DNAH1, KRT222, COL13A1, CYS1, MFAP2, DPYD, ADAMTS2, CD84, RAPSN, GFRA1, GASK1A, TMEM252, TLCD4, GALNT9, ACOT1, SHISA3, ADGRE1, ADAMTS16, CALN1, RAB27A, HOXD9, FUCA2, SLC7A2, CNTN3, APBA2, COL15A1, WFDC1, SLC36A2, PDGFRL, SLC16A4, TLL1, HPGDS, FXYD6, YPEL3, HSD11B1, PODXL2, SH3BGR, STEAP4, AGT, RARRES2, RBPJL, CDK15, PTGER3, PRSS35, PDE9A, CD68, CAMK1G, GRIK1, CRISPLD1, CXCL12, KCNE5, COX4I2, SMPDL3B, AGTR1, SLC35F1, NCALD, MYLK, ART3, GALR2, CCDC17, BFSP1, BEND5, SPEF2, VKORC1, EDNRB, FMO1, SIGLEC1, MEGF10, ANKRD35, UNC93A, LRRN4CL, IGFALS, HSPB2, P2RX6, SELENOP, HMGCS2, NETO2, TNMD, GFRA2, ITGBL1, SYNGR1, SLPI, TMEM44, ROBO2, CACNB4, FGF1, CDH26, CMYA5, CYGB, TSPAN32, GPX3, ARFGEF3, GPM6B, CARTPT, MDK, APOD, GDF10, MRC1, COL14A1, PLPPR3, CLSTN2
Column: ART-75-2148-s005.xlsx-Venn_Diagram_Lists-Unnamed_108

Genes (334): KIF14, DNPH1, DDIAS, TAGAP, NRIP3, KIF15, TUBA8, BRIP1, NEK2, E2F7, CENPE, AURKB, PIMREG, IER2, PCDH11X, HHIP, ASF1B, TPX2, TTK, ARL5C, KIF22, DUSP1, MARCHF1, PTAFR, GTSE1, NFKBIZ, FMN2, RGS16, TNFSF9, CDC45, LRRC8E, PRDM1, MYBL1, SPAG5, CENPI, PCOLCE2, OIP5, LIG1, FOXM1, FANCB, LRR1, INCENP, HAS2, NOD2, ACTC1, KIF23, PKMYT1, PNMA2, ST8SIA1, SLC35G2, ASIC3, FFAR2, ARHGAP11A, SPC24, NR1I4, PRG4, VGF, PRR11, DLK2, KLF8, CAV2, CD8A, NDC1, IL22RA2, ANLN, IER3, PPFIA3, INKA2, CDC6, COL2A1, CCNB1, KNSTRN, PCP4L1, CDC25C, WNT2, CASP14, MMS22L, DEPDC1, NOTUM, FIGNL1, H2AC8, ARHGEF39, MYBL2, SERPINE1, KIF20B, IL1RN, ATF3, CD44, CCNB2, CD79A, PBK, PARPBP, LY6D, CAV1, XRCC2, CDCA8, CCNA2, SAPCD2, DEPDC1B, PRC1, H1-4, PLA2G2D, CCRL2, KNL1, GJB3, SPNS3, TSPAN33, CENPA, SLC4A8, CNN1, TNFRSF11B, PIM1, FOSB, PPBP, CHST1, FCMR, CCR1, ALG8, H1-5, SCD, CDC20, EHF, CTLA4, CKAP2, KNTC1, TTC9, RAB11FIP1, FANCD2, MCTP2, BUB1B, CD79B, DNA2, GJB4, CTRC, CDCA2, ERCC6L, TREML4, MS4A1, SLC6A17, DCSTAMP, SHANK2, POLE, RACGAP1, KIF18B, CROCC2, GDNF, SLCO5A1, CFAP69, BAALC, CDCA5, TROAP, CKAP2L, CHAF1A, TNF, PARVG, HIRIP3, SGO1, OLR1, GREM1, ASPM, PLAUR, CDC7, IQGAP3, SKA3, TRIM36, ZWILCH, LTB, CXCR4, SBSN, SLIT1, HASPIN, SOX7, MTFR2, INHBA, JAKMIP2, DBF4, NCAPH, SHCBP1, RAD54B, LAMC3, CXCL2, NDST3, SMC2, TICRR, CXCL14, HELLS, PHLDA1, PLXNC1, E2F8, AURKA, NQO1, DLGAP5, SEMA4F, SYK, CXADR, NCAPG2, STYK1, TNFAIP3, CHEK1, FGR, WDHD1, VDR, XKR5, CXCL1, EXO1, KIF11, BUB1, SLCO2A1, KCNA3, CCR6, MEFV, UBE2C, H1-1, BCAT1, KLRD1, ORC1, LAMA1, RAD51, SFTPA1, ESPL1, SLC5A5, CD244, FOSL1, ADGRG5, CDSN, BMP7, TRIM7, GEN1, CCNF, CHTF18, COLEC10, EGR1, MNS1, HSPA1B, POLQ, TMEM132C, CD7, NGF, KCNQ5, HRH1, IL2RG, NFKBID, SULT4A1, SPDL1, RANGAP1, ARTN, SACK1D, NUF2, DYNAP, IL6, THSD4, JUNB, NAV2, MCM5, HMMR, HSPA1A, ZFP36, TMEM132E, TNIP3, CXCL5, MYH3, GRK3, TACC3, DIAPH3, IKZF3, MKI67, MELK, CCN1, KIF20A, TK1, LOXL4, TNFRSF13C, LGR6, CHD7, BIRC5, OSM, CHN1, ANKLE1, MCM10, TIMP1, ACAN, GADD45G, SNX20, PIDD1, GJB5, AUNIP, DUSP5, NCAPG, CNGB1, STEAP1, RGS17, SKA1, NDC80, CENPF, STBD1, IL33R, KIF2C, INHBB, AREG, POU2AF1, EVA1A, TMEM88, CACNG8, CDCA3, PLK1, IRF4, CIT, CSRNP1, SATB2, SERPINB2, SOSTDC1, GPR18, KIF4A, PIF1, GIMAP1, PLA2G4F, RAD54L, CEP55, BARD1, DUSP9, FOS, KIF5C, RRM2, UHRF1, EME1, ZBTB40, AVIL, STIL, ST8SIA6, SCIMP, ECT2, POP1, LRP8, ICOSLG
Column: ART-75-2148-s005.xlsx-Venn_Diagram_Lists-Unnamed_110

Genes (21): PILRA, SFN, KIT, CXCR6, PKP1, CX3CR1, CRCT1, LIPG, PTGS2, PTPRN, LEPR, SEMA3E, ITGAL, ENPP1, IL18RAP, COCH, SPP1, LTBP1, PRKG2, SLC20A1, CRLF1
Column: ART-75-2148-s005.xlsx-Venn_Diagram_Lists-Unnamed_112

Genes (35): PDGFC, KCNK2, TEAD4, SERINC2, GPRC5A, MSX2, KCNJ15, VIP, AQP5, FGFBP3, NIPAL1, PLAG1, GPR183, PRRG4, CD274, GJB2, SLCO2B1, CLEC5A, RAB3B, MASP1, ANKRD1, AMPH, GPR84, MYH11, SPON1, ERFE, PKP2, GLIPR1, LRRC8D, CLEC4E, KLC3, MX1, IFI44, SLAMF9, CYBB
Column: ART-75-2148-s005.xlsx-Venn_Diagram_Lists-Unnamed_114

Genes (89): FCMR, EHF, TNF, FFAR2, CCR1, GREM1, IER2, ZFP36, TREML4, PILRA, MCTP2, PRDM1, CXCR4, CD8A, IL22RA2, KLF8, VDR, PIM1, SCD, CACNG8, HAS2, TSPAN33, PTAFR, OSM, NFKBIZ, DCSTAMP, LRP8, ITGAL, TRIM7, DUSP5, NOD2, TAGAP, ARTN, CD7, COL2A1, SPNS3, TNFRSF13C, IL6, POU2AF1, NFKBID, ACAN, KLRD1, ICOSLG, ATF3, LTB, EGR1, CTLA4, CCR6, FOS, TNFSF9, SYK, DNPH1, TNFAIP3, GPR18, SLC20A1, CXCL14, MS4A1, KIT, STBD1, CCRL2, SEMA3E, GRK3, ADGRG5, CX3CR1, SLIT1, IL18RAP, CSRNP1, MEFV, NR1I4, IKZF3, TMEM132C, RAB11FIP1, LTBP1, FOSB, JAKMIP2, SOSTDC1, CD244, TNIP3, IL2RG, STYK1, HRH1, ARL5C, HSPA1A, BMP7, IL1RN, IRF4, HSPA1B, FGR, SPP1
Column: ART-75-2148-s005.xlsx-Bcl3_Day1_Up_v_Day3_-_Exclusive-Unnamed_0

Genes (151): LIG1, TMEM88, ECT2, CCNB1, KIF14, LOXL4, CCNB2, ACTC1, NCAPH, DNA2, LY6D, PIF1, SGO1, CHD7, RAD51, HASPIN, H1-5, PPFIA3, LRRC8E, GADD45G, KNTC1, CDC6, RAD54B, LRR1, CDC7, HIRIP3, SLC35G2, CDCA8, CENPI, MMS22L, ZWILCH, SPDL1, ST8SIA1, OIP5, TPX2, CAV2, GIMAP1, MELK, SNX20, ASF1B, CDCA3, BRIP1, XKR5, CDC25C, SLC5A5, BARD1, MNS1, PARPBP, PKMYT1, TTK, GJB5, H2AC8, FIGNL1, SPC24, TICRR, SPAG5, CROCC2, CENPA, STIL, ANKLE1, TK1, NCAPG2, RACGAP1, ZBTB40, KIF15, KIF4A, CKAP2L, CHTF18, CDCA2, CDC45, BCAT1, MKI67, AURKB, SKA1, SKA3, KCNA3, SFTPA1, FANCD2, CDCA5, ERCC6L, TACC3, LIPG, KIF11, BIRC5, NCAPG, H1-1, MCM10, HMMR, CKAP2, IQGAP3, H1-4, CCNA2, RANGAP1, WDHD1, BUB1, KNSTRN, CHAF1A, KIF2C, KIF5C, CTRC, ALG8, NEK2, SAPCD2, PIMREG, FANCB, SCIMP, NUF2, MTFR2, KCNQ5, DEPDC1, LAMA1, ST8SIA6, GEN1, DBF4, DEPDC1B, SHCBP1, PARVG, UHRF1, PCDH11X, HELLS, RAD54L, KIF20B, BUB1B, PLK1, ASPM, E2F8, TTC9, SATB2, DLGAP5, PRKG2, TMEM132E, KIF23, SACK1D, KNL1, CENPE, EXO1, CXADR, CRCT1, CHEK1, XRCC2, INCENP, SMC2, KIF22, PBK, NDC80, MCM5, PLA2G2D, TROAP, POLE, ARHGEF39, KIF20A
Column: ART-75-2148-s005.xlsx-Bcl3_Day1_Up_v_Day3_-_Exclusive-Unnamed_2

Paper: PMC10952620 (part 4 of 4)
